Gene lists read by software from the paper's tables and supplementary files (Rummagene). Names were converted to human gene symbols, whatever the organism studied; row order is not kept.

Genes (1140): TMEM244, ZHX3, ALPK2, ARL17B, SIK3, GDPD5, NR1H3, ZNF605, ZNF311, DHRS3, MPHOSPH9, ITLN2, SEPSECS, TAP1, YPEL1, DNM2, C4BPA, H1-5, H3C12, FAM180B, MMEL1, ADRA1B, UCKL1, PSMB9, SFTA2, ZC3HAV1L, IL7, FNBP1L, DDX46, CIITA, SEC62, ARC, GPR153, ETS2, IRF5, KBTBD4, CELA3A, FBXW12, PFDN6, SH3GL1, SLC44A2, UCHL5, LEPR, ODC1, TRIM15, P4HA2, HFE, JAK1, BCL9L, RPS6KB1, CKB, ZNRF3, MED10, HOXA11, CFAP100, NBEAL2, MAD2L1, PPA2, SP100, TUBB, SLC25A19, POT1, ABCG1, SOCS1, NEFH, MIB2, MDC1, HLA-DOB, EVX1, HACL1, DHX40, UNC119B, DES, ARMC5, ITPRIPL1, PITPNM2, CSNK2B, H2BC12, METTL1, HCRT, GIMAP5, USP34, PBX2, CLEC12B, SEC24C, ANKRD36C, PRM1, MCM7, KLHDC7B, TTC28, ATP6V1C2, NADK, FLOT1, INHBE, TMED10, LSM4, ZFYVE26, GRPEL1, H4C8, IL12A, GIMAP7, BBC3, TAGAP, RFTN1, BCAT2, S1PR5, FASTKD3, FDX2, PRR7, IFT80, AMN, C6orf47, TOR3A, OR2H2, CYP2B6, CETP, KLHL25, HMBS, CXCR5, NIF3L1, NPBWR1, EHBP1L1, PRRT1, INSL4, KDM3B, PRAM1, PIP4K2C, SULF2, SP140, PLEK, MCCD1, PNO1, NPEPPS, GPNMB, ZFP36L2, GLMN, SETD2, COPA, ZBTB22, ICAM4, SYK, MPV17L2, NIPAL1, TIMMDC1, CLEC16A, ZBTB38, PHKG1, PLCL2, PSORS1C2, TBC1D10B, EFHD1, RPS18, MCM9, LY6G6D, DDX39B, MSH5, POM121L2, SLC71A1, PPP1R18, EFCAB13, TTC8, POU5F1, RPAP2, KPNA6, MARS1, RHOH, SLC25A38, TRMT61A, DEXI, JUNB, NSUN2, HINT1, ABCB9, HSPA1L, BOLA2B, TRIM39, PPAN, CLIP1, OR2B3, LSM2, PRDM1, SNX14, ELMO2, MAB21L3, RPL5, FIBP, C4BPB, FCRL2, PDLIM7, CHERP, VPS13D, STAT4, CTSH, H2BC11, APOM, FNBP4, GALK1, IGF2R, XPO1, C22orf31, ARHGAP24, NUBP1, CCT6A, ANTXR1, OR10C1, HLA-C, DDX59, HES3, MANBA, ICAM5, BANF1, GFY, SPSB1, ICAM3, TYMP, PRRT2, BRD2, CAMK2G, C3orf80, SSU72, ZSCAN12, LANCL2, ITGB3, THBS2, FCRL4, BTN1A1, KIFC1, CISD2, GALC, CSF2RB, TCF19, EMILIN3, TNFRSF14, PREX1, IRF1, PRELID1, RNF166, ZNF646, RMI2, AIF1, RXRB, RPS6KA5, PTPN21, CCHCR1, MICA, DGKQ, RING1, SLC25A47, GPAT2, KPNB1, DHX58, TP53RK, SLC38A1, DUS4L, FKBP10, TRIM65, CASQ1, ZKSCAN8, ACSF3, COQ5, GKN1, ZNF774, ZNF282, TUBD1, UBXN6, PLCH2, KLHL8, SUMF2, UBE2O, TBX6, AGPAT1, MUC22, TM9SF2, LTB, LTBR, PRRC2A, BCL10, CBLB, PRKCI, MEF2B, RNASEH2A, NOP2, HLA-B, RELA, C4orf36, ATP5F1D, MYL6B, IFFO1, FES, KCNC4, YIPF2, ZC3H14, TNFAIP8, GPSM3, SIX5, KCNAB2, EGFL8, TNFRSF1A, DDX6, FLCN, SCAP, IKZF1, EIF3G, PPIL3, RPA3, ZCWPW2, ZUP1, ROBO4, RAD23A, BHLHE40, MARCHF9, CDK11B, CATSPER1, HLA-DRB1, SKP1, SASS6, CD40, ZNF652, AP5B1, SEMA4D, H2AC13, CD3E, SLC34A1, H1-2, H2BC4, ZKSCAN4, RAVER1, SULT1A3, KCNH4, TBC1D5, DEMA1, C1orf116, GPR88, GIMAP8, ARHGAP19, IL10RB, NHLRC3, GPR18, SNORC, ZNF668, FLII, SCN2B, ARMC6, EFEMP2, CFB, ZPBP2, PAK2, ZNF165, ATG4D, EPX, ZSCAN31, TRIM10, EEF1AKMT3, RNFT1, ABT1, HNRNPM, CD37, MLX, TSFM, OR2J3, RAB24, GJB7, ODAD4, SYNGR1, AZIN2, GPR160, UBE2J1, GAPDH, CLEC12A, TNPO2, UBAC2, EMC8, SLC9B2, PAPOLG, PXT1, EXTL2, TBC1D2, TXNDC15, DENND6B, NDUFS3, HSD3B7, SLC44A4, SLC12A5, MRPL46, ATG16L2, FAM241A, DDC, CAVIN1, SPRED2, MOG, TAP2, CCDC85B, GGA3, NUP85, ZNF783, MTRFR, RILPL2, KLRB1, UMAD1, SSBP4, DBN1, KIAA0232, MERTK, GRB2, PTPMT1, AGL, HSD17B4, H4C11, GNL1, CIMAP1A, VMP1, TRIM40, IZUMO1, C6orf15, EPS15L1, MGAT3, GIMAP4, SLC10A6, HLA-DQB2, H4C2, UNK, BTN2A1, LAMTOR5, MAPK3, STX11, AFF1, ETV7, CCDC62, HLA-DQB1, STK3, ALCAM, NEUROG2, HNRNPA0, FCHSD2, RO60, HBS1L, PPM1F, RUNX3, TMEM52B, HLA-E, FUS, CARMIL1, DXO, RAPSN, PSMB8, TDRD5, TSPOAP1, SAE1, DNAJC5, ETV6, MMP23B, TXK, NWD1, AP1AR, PCDHGA12, PPP3R1, RSRC2, C4B, GNB1, FMNL1, RPP21, OR2B2, SUGP2, ACSL6, PPT2, HLA-DQA1, ADO, GTF2H4, TNFRSF6B, ZNF140, TNIP3, GTF2H1, CYP24A1, FYB1, NCR3, CD244, LAT, RIC8A, UGT3A1, B3GALT6, PCNX3, PAFAH1B2, SATB1, EHMT2, IFNGR1, TXNDC11, DTWD2, BCLAF1, HLA-DMA, CST6, CCNG2, OLIG3, AVIL, ACOXL, MXD3, TAB1, CYP27B1, PLIN5, PRPSAP2, B4GALNT1, KIF9, LTA, CD27, SLC17A3, DIDO1, CLTC, KANK2, CNP, OR2I1, LPIN3, PLCG1, IL3, LGI3, MIX23, GPR65, DGLUCY, HSPA1B, MRPS11, PTH1R, HES5, ARHGEF25, OS9, HAPLN4, ITPR3, GDPD3, UBE2D3, CDC27, MTNR1A, ANAPC1, SEMA6B, SCGN, CBFA2T3, NDUFB3, PEX7, ACLY, RNF185, ACYP1, KIF22, SLC6A16, AHI1, CIAO1, ZNF697, GSDMB, TAPBPL, SP110, GAL3ST3, VWA7, KEAP1, CD6, BDH2, H2AC11, PRM3, LRRC34, LYPLA2, CEACAM3, SLC35A1, ZSCAN9, HLA-A, WDR5B, FIGNL1, CALR3, FCRL5, C2, ZFP57, IL2RA, PLEKHB2, BCL3, ZBTB9, MIDN, CDK4, PTK6, MARCHF2, RANGAP1, SLC39A8, PM20D2, PYCARD, GSPT1, MYL4, ZNF713, CKS2, DNAI1, ZGLP1, GIMAP1, GLRX2, DLL1, ALDH1L1, PTPN13, SYNGAP1, HOOK2, NCAPD2, PPIL2, WARS1, PTGER4, ERCC3, ARHGAP26, RAPGEF6, ARHGAP31, OR2W1, POLR1H, PSPH, VARS2, STX1B, PYDC1, EVPL, SNRNP200, HLA-DRB5, MLXIPL, SMCR8, SLC25A42, SRSF12, TMEM160, ITGA3, NOTCH4, KCTD13, LARP7, BAZ1B, PDE4A, CLIC1, SRFBP1, VOPP1, TRIM27, ZSCAN16, TUBG1, CLCN6, H1-4, LMAN2, CFL1, PHGDH, DOC2A, IFITM1, NANS, GPR183, FBLN7, ACTRT3, TRMT13, H4C3, TAPBP, MIEF2, IFITM3, DDB2, IKZF2, DMXL1, FCRL3, DDX41, NCOA1, MRPS28, HLA-DMB, LIMS2, EIF1AD, PFKFB3, LYRM7, ABCF1, ATF6B, JUND, PPAN-P2RY11, NUS1, NLRC5, TMEM219, TOP3B, IRF8, SLX1A, CYP20A1, GNPDA1, ITLN1, EDEM1, H2BC13, CTDSP2, PGBD1, DNAH14, FNIP1, ISYNA1, MYO7B, ACADS, PIK3IP1, MACC1, FNDC10, ZC2HC1C, MMP9, SPHK1, HDAC1, GATA3, PTPRC, SLC35E1, SMIM5, CLK1, PSMG3, CBLC, SGSM2, RAB3A, MLH3, TMEM184A, SGO2, MTRR, H1-1, KLF6, BAG6, SLAMF7, COX6A2, SIPA1, ABHD16B, COASY, CD101, H2BC5, CALR, ARL6IP4, MYB, LPCAT1, KRI1, H3C4, WDR12, AK2, COG5, TRABD, SHMT1, HOXA3, ZC3H4, OGFOD2, ZBTB12, NFKBIL1, HPS5, C19orf44, SCN4B, RTEL1, PPP1R11, LRRC25, PUS10, SOD2, RREB1, ARRDC2, MYO9B, LY6G5B, WNT8A, SART1, GABBR1, TMEM87B, RNASEH2C, DNAAF10, INPP5D, SLC16A4, MRPL38, ZNF212, C4A, PLXNC1, CAB39, H1-3, MARK3, RRP12, ZBTB46, H1-6, BTNL2, OVOL1, CARF, ATP1A4, MED26, TSGA10IP, OTX1, MALT1, GOLGB1, TMEM259, MAFK, TNFRSF1B, NFKBIZ, MALSU1, MTCH2, MRPL4, SAPCD1, RNF43, HES2, MAST3, L3MBTL3, AADACL4, KCTD18, SLAMF1, DHX16, MTOR, FBXW9, CCDC191, CLEC9A, PLA1A, HLA-F, ICA1L, ISG20, RBM15, TBKBP1, MAPK1, ANKRD28, LRP4, TNF, BACH2, HMGN4, MAP3K14, MPO, RBM17, TNFRSF25, ROBO3, ATP1A1, OLR1, FAM162A, MAP3K2, LRRC58, DCAF8, MLN, NFKB1, OR5V1, MUS81, REL, TCF7, B3GALT4, PACSIN3, GPANK1, ZKSCAN3, NPHP4, SIDT1, ZC3HAV1, S1PR1, HLA-DRA, FSTL4, CCDC12, ABHD16A, IDE, ARAP1, WDR46, MRPL51, H2BC15, CD28, FTCDNL1, TRIM47, ARHGAP9, IQCN, CLEC2D, RNF39, NEU1, FRAT1, NKAPL, IFI30, SCNN1A, IL12RB1, SKI, PIK3R2, HLA-DPA1, FUT2, PABPN1L, STAT5B, RGL2, IP6K3, TRIM38, H2AC6, AZI2, ICE1, SMARCA4, KIF5A, PPP1R10, PFKFB2, NELFE, STAT3, CHAC1, CTSW, COPS6, CORO1A, MTFR2, STAT5A, ELMO1, DDAH2, MAS1L, HLA-G, CYBRD1, ZSWIM8, IL7R, KPNA1, PRSS36, DTX3, MRFAP1L1, NRM, CDKN2D, PTPN23, CELF1, PSORS1C1, CIRBP, PROSER1, HOXA6, VPS52, S100P, SPNS1, GLI1, SEC61G, KAT5, POFUT4, FBLIM1, MORF4L1, NPAS1, PUM1, CHCHD1, PRICKLE1, LIMK2, HYCC2, PI4K2B, PUS7L, GPX5, RGS14, PITPNB, IL22RA2, COL11A2, UNC13D, UBD, TNRC6B, CX3CR1, MAST1, WBP2, ZSCAN23, CARM1, CDC37, LLGL1, TRIM31, SNN, SNX32, SLC38A4, IER3, CDSN, TUSC1, MADD, MAMSTR, CEP85L, SLC39A13, STARD7, NCAPH2, MYO15B, PVR, ISCA1, GPX6, ASTL, ZNF267, PSMG1, ARHGAP27, SANBR, VAMP1, TTC1, PARP1, KCNJ13, COBL, IFITM2, MLXIP, CSTPP1, PEX13, DDX55, CSE1L, QTRT1, AGER, OR2J1, SRD5A1, HLA-DOA, RTBDN, SPC24, CCR9, FAM120B, DAXX, DIPK1A, CLEC7A, NSD1, DPH5, H2AC7, RNF5, SLC25A29, SLC9B1, PHC3, MIF4GD, TMEM8B, C1orf52, PSMC3, MPIG6B, REEP2, CD86, FARSA, ADCY3, PRSS8, TNP2, SMC4, SCGB1C1, ATP6V1G2, ATP6V0A1, DKKL1, PHC2, SIRT3, KAT8, GNG2, SKIC2, MRFAP1, KIF21B, TNXB, HOXA13, SLC30A7, PLEC, C1QTNF4, DDR1, AGBL2, LST1, RASIP1, FKBPL, JADE2, SECISBP2, TRAF3, TPD52L2, TAF1B, HLA-DPB1, TMEM50B, ENTPD1, HSPA1A, FOXA3, STMN3, ARFGEF2, ITGAM, TMED1, TEAD2, APOL3, SOAT1, PCDHGA9, HOXA5, CDK3, FOXP1, SLC26A1, FIMP1, CDC73, CFLAR, LCK, LY6G6F, HSPB9, NRBF2, ARHGEF17, CADM1, PTRH2, ZNF292, YDJC, TUB, ICAM1, FAM221B, NR1I2, COX4I1, LRG1, MICB, ADAMTSL4, TST, QTRT2, POPDC2, THEMIS, CUTA, MYL11, FCRL1, VANGL2, MRPS7, CSF2, HOXA1, IGSF8, PDE4C, DOK3, EVI5, IFNAR2, CCR4, WHR1, VARS1, LRRIQ4, KASH5, TYK2, PEA15, SST, CIMAP1B, CFAP91, LY6G6C, SLC35H1, PRM2, PNRC1, LYRM2, OR2V1, GFI1, TOP3A, CSTA, RAD51B, DUSP2, ATP23, ZC3H6, LEPROT, TAOK2, PEX19, MUC21, P2RY11, ZMIZ1, ZPBP, BCL2L11, AKIRIN2, TTC34, NCOA2, NEK9, KLHL18, FERMT3, TRIM26, BTN3A2, DIABLO, JAML, MAP3K11, TNFAIP3, GRB10, CBARP, SAR1B, TRIM39-RPP21, ITPKB, BCAP29, FURIN, NPPA, KNTC1, ZC2HC1A, TRIM71, CLEC1B, MED16, LY6G5C, PSMD13, GIMAP6, MYBPC3, BLOC1S4, RSPH3, WTAP, CMC1, MTHFR, NPR2, HLA-DQA2, RAB5C, GALE, AKAP13, ARFRP1, TNFSF14, TEC, YOD1, TMEM127, YPEL3, PRR3, TMED2, IQGAP1, PHF1, IFNGR2, CLEC2B, NCF4, PLA2G3, CYP21A2
Column: 42003_2023_4713_MOESM4_ESM.xlsx-Sheet1-monocytes
Caption: to update the roster of cell-specific susceptibility genes, integrating the reported GWAS summary statistics (**1**)  Supplementary Data 1

Genes (1173): SEC24C, ZFP57, NRBF2, KCTD13, PACSIN3, CISD2, TTC21A, GOLGB1, ZFP36L2, AGAP2, ARC, DNM2, MRPL38, MCM9, ARAP1, ATP6V1G3, BTNL2, RAVER2, KCTD20, TVP23A, TAPBP, SCHIP1, LRRC25, KPNA6, TMEM87B, TMIE, CXCR5, PLCH2, SLC17A7, OPN3, RASGRF1, PCDHGA10, KIAA0232, ILDR1, GNB1, TLCD3B, ITGB3, LSM2, LIME1, YPEL2, SLC10A6, PTRH2, ANTXR1, PEA15, PCDHGB7, MEF2B, IFITM1, AP5B1, BMPR2, CTDSP2, TNIP3, LSM4, MAMSTR, RRP12, SCN2B, ZBTB38, TLR10, RAB24, SPHK1, TRIM31, OPTC, TCF19, PRR3, IL6ST, AATF, NXPE3, FOSL1, KLRB1, ZNF322, EIF2B1, SRSF3, SLC30A7, NME5, PIP4K2C, GIMAP5, CD27, H2BC15, RXRB, ITGA3, NEU2, ZNF311, ARHGEF25, TUBG1, PYCARD, CRTC3, REL, FLII, TMCO1, TRIM10, CD40, CHAF1A, SLC6A16, TMEM38A, RPAP3, FERMT3, IFT80, HMGN4, CHCHD1, TP53RK, PFDN6, ZSCAN23, CFB, STK31, SETD2, IER3, RNASEH2C, PCDHGB2, SAPCD1, CTSW, CFLAR, MIX23, ZSCAN31, GGNBP2, CFAP44, CKB, SEPTIN11, TNPO2, AGPAT1, KPNB1, TBC1D10B, SUMF2, SLAMF7, ATP1A1, SIPA1, ARHGAP27, IGSF8, METTL16, CLEC2D, HDAC10, H2AC11, P4HA2, H2BC5, SNORC, NLRC5, PLEC, IL22RA2, PHC3, PDLIM7, FCRL4, HLA-A, MPO, LIMK2, TRIM15, GDPD3, BCL10, ZC3H14, HCLS1, OS9, SLC16A4, NBEAL2, PSMB8, ERG28, MUCL3, MTCH2, FIBP, PAPOLG, WBP2, GSK3B, PRKAA1, SLC25A19, SFT2D3, EFCAB13, FBXW9, SCRIB, IQCJ-SCHIP1, DHPS, PLXNC1, EEF1AKMT3, MRPS7, PTPMT1, DAXX, GTF2H4, KLHL25, WDR12, CTSH, GDPD5, PDE4A, NRROS, FOXP1, FTL, CASKIN2, TPD52L2, OR2J3, DNAI1, S100PBP, IFNGR1, H3C12, SLC17A3, ZSWIM8, DDX55, MRFAP1, MAS1L, NDST2, FAM162A, FBLIM1, NUPR2, CNP, EXOC6, H3C2, H4C11, GGA3, ISG20, ETV6, MDC1, MUS81, SANBR, TUB, QTRT1, TLR1, ACSL6, H4C4, HSD17B14, ARHGAP19, CCL16, TEAD2, HADH, RGL2, SLC25A29, H4C7, SCO2, PPIL3, CPT1B, ALDH1L1, PXT1, DDC, HES3, SHMT1, BCL7A, H2BC3, C6orf15, PIGX, FES, PRELID1, SCN4B, KRI1, SEC62, RPP21, THEMIS, PSORS1C2, GRB2, PCDHGA8, CCDC9, MPZL3, MRPS18B, PSMB9, GPANK1, MYNN, SART1, STAC3, ATP6V0A1, ICAM5, MUC22, GNG14, FAM180B, SEPTIN1, ICA1L, PRSS8, SYNGAP1, FAM221A, PCDHGB3, CFAP91, JAK1, CAVIN1, PCDHGC5, S1PR2, TIMM29, GALC, DAZL, LRRC43, ARFGAP2, KIF21B, OR2I1, TRIM71, MOG, LMAN2, LY6G6D, CELF1, RTEL1, PRPF6, HLA-E, PRICKLE1, NEFH, BRF1, BCL9L, TST, LY6G6F, TMEM50B, OR13J1, NEK9, CASR, KIF5A, HLA-DRB1, CNRIP1, INAVA, H3C4, IL7, RSPH3, TADA2B, MTRFR, MAP3K14, TNXB, TMEM8B, MEIKIN, PPP3R1, CSF2, STAT4, ZNF26, GLMN, SYCE3, CYP27B1, SP110, GSDMB, IL10RB, ARFGEF2, HLA-C, POLQ, AK2, DTX3, RAPSN, SEMA4D, PPP1R10, RNASEH2A, FAAP20, JADE2, LANCL2, H3C1, C19orf44, NPR2, BORCS8-MEF2B, SAMD10, DDB2, ZC3HAV1L, MORN1, FLVCR2, PCDHGA5, TRIP10, THSD8, FRAT1, KEAP1, GNPDA1, TRIM27, CASQ1, DCTN2, CCDC12, UBE2J1, MAPK3, ITGAM, DEMA1, GLI1, ICAM1, UNC13D, ANAPC1, IFI30, SMIM40, PLEK, CD2BP2, GRPEL1, HLA-DOA, FMOD, BLOC1S4, LY6G6F-LY6G6D, CALR3, PCDHGC3, BRD8, AZIN2, DDX6, CHST12, MMP13, NELFE, GIMAP1, H2AC7, UNK, RSRC2, LY6G5B, LY6G6C, PRKCQ, BTN1A1, TRAF3, PCDHGA2, CCR4, HSPA1L, TEC, GPR153, KAT5, CLEC7A, RREB1, CDK3, HLA-G, NUBP1, ASAP3, LMF2, SLC15A2, HSPA1A, PLCG1, RPL34, CATSPER1, DDX39B, MAP4K2, LPIN3, YPEL3, NRBP2, MYC, MAPK12, SCNN1A, HINT1, ADO, ANGEL2, SBNO1, SMARCC1, MYO7B, FURIN, WARS1, CIMAP1B, TRIM65, MRFAP1L1, MRPL51, CCT6A, FDX2, CYP21A2, S100P, ACSL1, UBE2D3, TTC34, ZSCAN20, DPEP2NB, SLC12A5, NPEPPS, RSPH6A, QPRT, CSNK2B, ACLY, TMED5, TYK2, GLB1, TNFRSF1A, DLL4, KASH5, ASF1A, PCDHGB1, MGAT5, JARID2, ZSCAN26, SCGN, KMT5A, IZUMO1, TUBD1, SMCR8, OR5V1, TET2, DNAH14, TRIM26, SNX32, GPSM3, FIGNL1, MAST3, BTN2A1, MCOLN2, DNAAF10, LZTFL1, ABT1, ZNF512B, TUBB, PARP1, BSDC1, DDR1, COX17, FLCN, R3HDM4, MAF, ZNRD2, IWS1, TM9SF2, LDLR, HLA-B, CD37, HLA-DPB1, GPAT2, POLR1H, ODAD4, CMC1, TNFAIP8, SLC44A4, BORCS8, TBC1D1, WHR1, LCK, ZNF292, LAMTOR5, C2, TOP3B, UPK2, ZNHIT6, GPR18, PFKFB3, GMEB2, FOXA3, CCDC62, DHX16, PSPH, ITGAX, CR1L, STARD10, GPR65, ICAM3, TRABD, CLEC1A, IDE, CD86, NDUFB3, H4C1, YIPF2, MMEL1, GJB7, BCL2L11, BAG5, OR2B2, MAP3K11, VAMP1, TTC1, ICAM4, DDX41, MLXIP, UBAC2, HSPB9, KNTC1, SKP1, PITPNM2, ARMC5, H2BC17, GKN1, SLC22A5, STIP1, DHRS11, ABCF1, SP140, FIMP1, DBN1, ELMO2, MSH5, MICB, EPS15L1, CIAO1, HAP1, PPT2, PVR, GPR108, EXTL2, IL6, NUDT1, ACTR2, DPH5, FCRL3, ZNF10, SGO2, NCOA5, ODC1, TSPOAP1, H2AC12, TRIM72, NRXN2, XTBD1, IL12A, SLC25A47, EMILIN3, HLA-DQA2, H2BC4, UBXN6, PPAN-P2RY11, KLF1, TLR6, NSUN2, SLC39A7, MARK3, ATAT1, LYRM7, DIAPH1, C5orf58, TBC1D2, RILPL1, BAG6, PRAM1, ARRDC2, UBD, RARS2, TMEM219, PGPEP1, PPP1R18, PCDHGA7, PLEKHA4, LRP4, TCP1, IL7R, CIITA, MYBPC3, OR10C1, GIMAP1-GIMAP5, PCDHGA4, STK3, ATF6B, PUF60, COL11A2, SPI1, IRF8, PITPNB, S1PR1, ICMT, ETF1, LCN6, ANKRD36C, ORC3, H4C9, INHBE, KCNH4, H4C8, SRD5A1, RPL22, ATP6V1G2, RNF19B, BCKDK, OTX1, CDK2AP1, TNFRSF25, GIMAP7, ZSCAN16, GAPDH, SLC2A4RG, THBS2, RHOH, ADCY3, TRMO, AFF1, ATG16L2, STAT5A, H2AC14, C4A, BRD2, RBM17, PIK3IP1, POU5F1, NKAPL, CSTPP1, KLHL18, ACTRT3, HES5, TNFRSF14, BBC3, MPHOSPH9, SAR1B, RGS1, ZNF84, ZFYVE26, AKAP13, LST1, TERT, B3GALT4, RFC4, ALPK2, SIX5, NHLH1, RAD51B, SLC9B1, WDR46, RAB3A, HLA-DQA1, TMEM161A, UBE4A, IKZF1, ZKSCAN3, APOM, TIMP3, SMC4, LTBR, DDX59, NADK, TAGAP, HIRIP3, GATA3, ITPR3, SPICE1, VARS2, KCNC4, L3MBTL3, KIF14, DYNLL1, HFE, MAFK, UBE2B, CYP24A1, TOP3A, ZBTB12, AMN, CARMIL1, RGS14, FNIP1, PRDM1, TCF7, ZBTB9, UNC45A, H3C7, ZC3HAV1, HCRT, COPA, PDE4C, HDAC1, CSTA, CYBRD1, TMED2, LTA, UGT3A1, TBKBP1, TSEN54, PHKG1, AGER, ITPKB, EFR3B, ZNF414, CLIC1, PNRC1, RIC8A, C6orf136, CEP19, AKIRIN2, CALML6, H4C12, GNG2, TUBGCP6, CDKL3, VPS11, GIMAP4, CCDC18, DIPK1A, TNF, TDRD5, YY1, PRRC2A, GPX6, PLEKHG6, OR2H2, MAPK11, ZNF713, BCLAF1, H2AC17, SRSF12, MARCKS, TAOK2, SLC9B2, RNF43, MPV17L2, NIF3L1, SIRT3, TNFRSF4, ETS2, GDF15, MYL11, HLA-DQB2, NSD1, PCDHGC4, SLC39A13, STAT3, PCDHGB5, H3C3, H2BC9, ZKSCAN8, RELA, FUT2, VARS1, MIEF2, TXNDC15, GFY, MANBA, MADD, ZNF746, SULF2, ZNF212, B4GALNT1, INSL4, VANGL2, TRIM39, DOC2A, MERTK, VPS52, BANF1, BCAS1, DHX58, HSPA1B, SLC13A3, BTG2, EIF4A3, SMARCA4, MXD3, PRXL2B, AK3, CD6, CADM1, H1-3, PTPN23, PM20D2, MALSU1, ZNRF3, ZSCAN12, RNF39, IP6K3, IQGAP1, CDC37, PHGDH, KIF9, PHF1, TUSC1, EIF3B, COQ5, PGBD1, CDK4, AHI1, RING1, IFNAR2, NDUFS3, EGFL8, MRPL4, H1-4, RPS18, GRB10, RAVER1, PRRT2, RNF207, TTLL5, MMP9, PCDHGA3, LY6G5C, KREMEN1, RPAP2, EFHD1, IFITM3, FBRS, MICA, KAT2A, PCDHGA1, RNF166, PIK3R2, MAPK1, OGFOD2, ABHD16A, YJU2, THADA, EAF2, H3C6, HORMAD1, LLGL1, NCAPD2, SOCS1, ZNF48, SLC35H1, CSF2RB, MCTP1, C3, HLA-DRA, RCL1, IRF5, CKAP5, IFNGR2, KCNJ9, PCDHGA6, DHX30, RTBDN, RPL5, DHX40, MCCD1, PPA2, PRM1, CCHCR1, SH3GL1, DCAF8, PEX10, AIF1, PCDHGA11, TMPPE, ABCA7, ZC2HC1A, TTC28, ACACA, FLOT1, STMN3, NR3C1, SP100, MTFR2, PSORS1C1, ACTL7A, FTCDNL1, PCDHGA12, NFKBIL1, FOXI1, SKIC2, MIF4GD, H2BC11, PHB1, ROBO4, OVOL1, GTF2H3, GABBR1, HLA-DMB, TSPAN31, NFKBIZ, PITHD1, DDAH2, IL12B, C11orf68, LBH, H2BC12, METTL1, TBC1D14, BOC, HNRNPM, SYNGR1, PRM2, DOK3, GPX4, MED10, PSMG3, CFL1, RBM15, NCAPH2, CEP83, ATG4D, CACNA1S, HLA-F, ARL17B, B3GNT4, CD58, HEXIM2, ZMIZ1, ACMSD, CLIP1, YPEL1, TCAP, CD80, MYO15B, TOP1, C4B, CLEC16A, MED26, OLIG3, CDSN, C6orf163, CARM1, MPIG6B, TAP1, IL3, CD3E, NOTCH4, ETV7, RNFT1, ITLN1, GHDC, CBLB, H2AC4, FCHSD2, CRTAP, FCRL1, DNASE2, PRR14, H4C5, IRF1, GPR183, MARCHF9, NCR3, EGR2, ZPBP, SCAND3, HSF5, GIMAP8, GIMAP2, C6orf47, RGCC, PEX19, CHERP, TMEM244, JAML, DRAP1, AVIL, ZNF365, H2BC14, PREX1, RASIP1, MGAT3, TRIM47, VEGFB, USF3, GPX5, FKBPL, IL2RA, CDC27, PRM3, NRM, SEC24A, KBTBD4, KDM3B, RMI2, ZNF783, CIMAP1A, MYO19, SPATS2L, GAL3ST3, ALDH16A1, IQCB1, TNFSF14, EIF1AD, GPR160, SGSM2, PCDHGB6, ZNF771, SAE1, PANK4, PCDHGA9, TSBP1, PSMC3, NIPSNAP2, UBLCP1, CFAP184, PIH1D1, CYP20A1, KLF3, EVI5, MPST, NR1H3, TAPBPL, KCNN1, VWA7, ZNF165, CLEC2A, PRRT1, ACSF3, KIFC1, FUS, HLA-DPA1, GNL1, H2AC13, TMX1, TRIM39-RPP21, DKKL1, HLA-DOB, PPP1R11, PRR7, RPS6KA5, DGLUCY, BACH2, C11orf42, CFAP100, MLXIPL, PSMD13, FAM221B, DHRS3, PCNX3, IL20RA, HOOK2, TSGA10IP, H3-3B, CAMK2G, LIMS2, FCRL5, DNMT3A, R3HDM2, GFI1, RPS6KB1, TNFAIP3, PYGM, CR2, TNRC6B, DTWD2, MUC21, VMP1, ZNF335, KCNK10, CDKN2D, CCR9, PAGR1, PIGW, TBX6, MYL4, NFKB1, AGBL2, IL15RA, SFTA2, SF3B2, LTB, MIEF1, RANGAP1, ZNF362, LRRC34, RAB5C, H2BC6, BET1L, USP34, HEMGN, IL12RB1, RNF185, ELMO1, AP1M2, TAP2, MTCL3, MORF4L1, NCSTN, C4orf36, SLAMF1, ZC3H4, SLC39A8, ATP23, UCKL1, ZHX3, PBX2, H2AC8, TRIM40, ZBTB22, STAT5B, EHMT2, CUTA, ADRA1B, SPMIP7, IQCN, NEU1, PPM1F, KLF6, CSMD2, PTPN21, TRMT61A, PPP3CB, KAT8, RNF145, FCRL2, HLA-DMA, FAM89B, PLA2G3, SPEF2, LRRIQ4, PRDX2, CARF, FUT1, EFEMP2, CCDC85B, SMIM7, HYCC2, HBS1L, TMEM259, RNF5, PTGER4, HDDC3, MVP, ZNF774, STX11, HLA-DRB5, APOL3, PNO1, PCDHGB4, CLTC, PPIL2, COX4I1, TAB1, TSFM, HLA-DQB1, ORC2, ZKSCAN4, IFITM2, EVPL, SPSB1, NCF4, ABHD16B, KCTD18, BZW1, MALT1, SLC35E1, DXO, TNP2, CHKB, DEXI, CORO1A
Column: 42003_2023_4713_MOESM4_ESM.xlsx-Sheet1-microglia
Caption: to update the roster of cell-specific susceptibility genes, integrating the reported GWAS summary statistics (**1**)  Supplementary Data 1

Paper: PMC10063586 (part 2 of 2)
